Paper: PMC9809390
Gene lists read by software from the paper's tables and supplementary files (Rummagene). Names were converted to human gene symbols, whatever the organism studied; row order is not kept.

Column: IDRD_30_2162157.nxml--Formula
Caption: to be used as panel for oral delivery of the drug. As demonstrated in **Table 1**  The full factorial design adopting 23 factorial analysis with the assessed responses of RSV-loaded BilosomesF1F2F3F4F5F6F7F 8
Genes (5): F7, F2, F5, F3, ATP5PF
